Paper: PMC12159753
Source: Rummagene, which extracts columns of genes from supplementary tables. Genes are given as human symbols even where the study used another organism, and not in the table's order.

Column: thnov15p6111.nxml-Table_4-Substrates
Genes (46): EWSR1, TWIST1, SETD2, CHAF1A, BCLAF1, DDIT3, ELK3, DUSP7, TPD52, TRIM24, ERG, ILF3, HIPK2, SENP7, CDCA5, IRF1, MYC, BMI1, FADD, HDAC6, ATF2, DHX9, STK17A, ZBTB3, PDK1, MCM3, ITCH, TIAM1, BRAF, STAT3, LRP5, AR, FASN, LATS1, CXCL16, SIRT2, PTEN, IRF2BP2, CD274, SLC1A5, SQSTM1, BRMS1, HMGCS1, DEK, NCOA3, INF2
